Gene lists read by software from the paper's tables and supplementary files (Rummagene). Names were converted to human gene symbols, whatever the organism studied; row order is not kept.

Genes (906): ABCA1, ABCA13, ABCC3, ABCD3, ABHD13, ACCS, ACOT4, ACP3, ACTA1, ACTN3, ADAM15, ADAM28, ADAMTS1, ADAMTS14, ADAMTS9, ADAMTSL3, ADAMTSL4, ADAT1, ADCY1, ADGRL3, ADH1A, ADM, ADORA2A, ADPRHL1, ADRA2A, ADRB1, AFDN, AFF1, AFF2, AGBL1, AHI1, AHNAK, AHR, AIFM3, AJAP1, AKR1C1, AKR1C3, AKR1C4, AKT3, ALG9, ALPI, AMER2, ANAPC15, ANK3, ANKFY1, ANKRD26, ANKRD34B, ANKS1B, ANXA2, ANXA3, ANXA6, APBA1, APEX1, APLN, APOO, AQP9, AR, ARG1, ARHGEF3, ARL4A, ASAH2, ASMT, ASXL3, ATF6B, ATL2, ATP2B4, ATP6V1B2, ATP8A1, ATP8B3, AUTS2, AZU1, BAIAP2L1, BAIAP3, BANP, BASP1, BATF2, BAX, BAZ2A, BAZ2B, BBS12, BCKDHB, BCL10, BCL11A, BCL2L14, BFSP1, BICDL2, BIVM, BLM, BMP2, BMX, BNC1, BOD1L2, BPI, BPIFA3, BRI3, BTG2, C1QTNF7, C2CD3, C7orf25, CA2, CA4, CA8, CAPN2, CARD19, CASP1, CASP3, CASP4, CASP5, CAST, CAV2, CAV3, CBX3, CCDC28A, CCL2, CCL23, CCL3, CCL3L3, CCL4L1, CCL5, CCM2L, CCR7, CCS, CD2, CD200, CD24, CD33, CD3G, CD40, CD5, CD69, CD83, CD86, CDC5L, CDC6, CDH8, CDK14, CDK2AP1, CDK5R1, CDKN1B, CEACAM1, CEACAM20, CEACAM3, CEACAM6, CEACAM8, CENPP, CEP15, CEP55, CFAP251, CFAP45, CFP, CH25H, CHIA, CHMP4B, CHN2, CHRM4, CHRNA7, CHRND, CHST2, CIB1, CILP2, CIMAP1D, CKAP4, CLEC4C, CLEC7A, CLGN, CMA1, CMTM2, CNKSR3, COL15A1, COLEC11, COLGALT2, COXFA4L3, CPAMD8, CPS1, CPT1A, CRACDL, CRACR2A, CREB3L3, CRIP1, CRISPLD2, CSF3R, CSRNP1, CSRP1, CST7, CTH, CTLA4, CTSG, CTSW, CXADR, CXCL1, CXCL12, CXCL8, CXCR4, CXCR6, CYP2J2, CYP2S1, CYP3A4, CYP4B1, CYP4Z1, CYTL1, D2HGDH, DBN1, DCBLD2, DCDC1, DDR1, DDX3X, DEFA3, DEFA4, DENND2C, DENND5B, DGAT2, DGLUCY, DHCR24, DISC1, DLC1, DLEU7, DMD, DNAAF4, DOLK, DPF3, DPM3, DRAM1, DSC2, DSC3, DSE, DSG1, DUOX2, DUSP10, DUSP2, EFCAB13, EFHB, EFNB2, EGR1, EGR2, EGR3, EIF1AX, EIF1AY, ELP3, EMB, EMD, ENPP2, EPHA2, EPM2A, EPSTI1, ERAP2, EREG, ERMP1, ERN1, ESRP1, ESRRB, EVI2A, F11, F2, F9, FAAH, FADS2, FAM124B, FAM161A, FAM171B, FAM20A, FAM24A, FAM53B, FAM81B, FAN1, FANCF, FANK1, FBP1, FCAMR, FCAR, FCER1A, FCGBP, FCHSD2, FCMR, FCN1, FERMT1, FFAR3, FGF7, FGFR4, FGFRL1, FGL2, FHIT, FIGNL1, FKBP5, FKBP9, FLNA, FLNB, FLT3, FLVCR1, FNBP1L, FOLR3, FOXB1, FOXM1, FPR2, FRMD4B, FRY, FSIP1, FUCA1, FUT1, G2E3, GAA, GAB1, GAB2, GADD45B, GALK2, GAPDH, GAS1, GAST, GBP5, GCC2, GCH1, GCKR, GCSAML, GDAP1, GDF6, GDPD5, GDPGP1, GFI1B, GGT5, GGTA1, GIMAP4, GIMAP7, GJB2, GK, GLDC, GLIPR1, GLIPR2, GLYAT, GNA13, GNB4, GNG12, GNG2, GNS, GOLGA6L6, GPAT2, GPATCH4, GPM6B, GPR15, GPR174, GPR176, GPR179, GPR18, GPR183, GPR34, GPR65, GPR78, GPR82, GPRASP1, GPT2, GPX6, GREB1L, GRIP2, GRK5, GSAP, GSTCD, GSTM1, GSTM3, GTF3A, GUCA1A, GZMA, GZMK, H1-5, HAS1, HAVCR2, HBB, HBD, HBG1, HCAR3, HDAC2, HDDC2, HEATR5A, HEBP2, HES1, HES4, HGF, HIC1, HIF1A, HILPDA, HIPK2, HLA-A, HLA-B, HLA-DQB1, HLA-DRB4, HLA-DRB5, HMBS, HMGCLL1, HMOX1, HNF4G, HOXC8, HPGDS, HRK, HSBP1L1, HSD17B3, HSF5, HSPB7, HTRA4, ICAM1, ICAM2, ICAM4, ICAM5, ICOS, IDNK, IER2, IER3, IFIT2, IFT88, IGFBP2, IGFBP7, IGFL2, IGSF3, IGSF6, IL10, IL10RA, IL13RA1, IL17D, IL17RB, IL18R1, IL18RAP, IL1B, IL1R1, IL1RN, IL27RA, IL2RA, IL3RA, IL6, IL7R, INAVA, ING3, INHBB, IRAK2, ISG20, ITGA4, ITGAM, JADE1, KBTBD11, KCNB2, KCNIP2, KCNJ15, KCNJ2, KCNJ3, KCNJ8, KCNQ1, KCNQ2, KCTD12, KCTD14, KDM5D, KDM6A, KDSR, KEAP1, KIF23, KIF26A, KIF2B, KIT, KLF12, KLF8, KLF9, KLHDC8B, KLK13, KLRB1, KMT5C, KRIT1, KRT23, KRTAP19-2, KRTAP3-3, L2HGDH, LAIR2, LARP6, LAT2, LCK, LCMT2, LCN2, LEF1, LGALS1, LHPP, LHX4, LILRB1, LIMK1, LIN28B, LITAF, LOC391322, LPL, LPP, LRAT, LRP8, LRRN1, LSM14B, LTBP1, LTBP3, LTF, LY75, LY96, LYAR, LYNX1, LYPD1, LYST, MAB21L2, MAD1L1, MAGEB17, MAL2, MAMDC2, MAP3K6, MAP3K8, MAP7D3, MARK3, MAT2B, MBD3L1, MBOAT1, MCMBP, MED14, MEGF9, MEI1, MEOX1, MEST, MET, MGAT3, MGLL, MGST3, MINAR1, MMD, MMP8, MMP9, MNDA, MNX1, MOB1B, MOCOS, MPEG1, MPO, MPP3, MPP7, MPZL1, MRM1, MS4A3, MSRB3, MST1, MT1F, MTHFD2L, MTX1, MUC12, MYL4, NACC2, NAMPT, NAP1L5, NBEA, NCR1, NCR2, NDNF, NEDD1, NEDD9, NELL1, NFIL3, NFKBID, NIBAN3, NIN, NKAIN1, NKX3-1, NLRP2, NLRP3, NMD3, NMI, NNT, NOC3L, NOD2, NOS2, NPB, NR1D1, NR4A3, NRARP, NSMCE2, NT5C1B, NTSR1, NUP50, OAS3, OAZ2, OBI1, OCLN, ODF1, OGT, OLFM4, OPLAH, OR13A1, OR13C5, OR1D4, OR2B2, OR52K2, OR5I1, OR7G3, OR8K1, ORAI1, ORC1, ORC6, OSBP2, OTUD6B, OVCH1, P2RX6, P2RY6, PAGE3, PANX2, PARVB, PATJ, PAX9, PCCA, PCDHB14, PCDHGA12, PCM1, PDK4, PDLIM1, PER1, PGM2L1, PIEZO1, PIK3IP1, PIK3R3, PIP5K1B, PLA1A, PLA2G1B, PLA2G4F, PLCB1, PLCD3, PLCZ1, PLIN1, PLIN2, PLK3, PLP2, PLPP4, PLSCR3, PLTP, PMAIP1, PMP22, PNISR, PNOC, POGLUT2, POU2AF2, PPIF, PPIL6, PPM1H, PPP1CB, PPP1R3D, PRB2, PRDX1, PRDX2, PRELID2, PRKACB, PRKAR2B, PRKCA, PRKCH, PRLR, PRNP, PROKR2, PRR15L, PRR5L, PRRT4, PRSS36, PRSS54, PRUNE2, PSCA, PSD3, PSPC1, PSTPIP2, PTER, PTGER4, PTGFRN, PTGS2, PTMA, PTPN21, PTPRE, PTPRO, PTPRU, PTX3, PZP, QPCT, QRSL1, QTGAL, RAB20, RAB27B, RAB5IF, RABEP1, RAG1, RALGDS, RARB, RASA3, RASD1, RASGRP1, RBM47, RBMS3, RBMY1B, RCOR3, RCVRN, RDH11, RETN, RETREG1, RFESD, RGPD1, RHBDD2, RHBDF2, RIPK2, RMI2, RNASE2, RNASE3, RNASE6, ROGDI, ROPN1L, RPH3A, RPRM, RPRML, RRM2, RUFY4, S100A10, S100A12, S100A4, S100A6, S1PR1, SAA4, SAG, SALL1, SAPCD2, SAT1, SCG3, SCLT1, SCML2, SCN8A, SEC61A2, SECTM1, SEMA4D, SEMG1, SEPSECS, SERPINA6, SERPINC1, SGCD, SGK1, SH3BP5, SHC4, SIAE, SIAH2, SIGIRR, SIGLEC12, SIGLEC14, SIGLEC5, SIRPB2, SKAP1, SLA2, SLAMF7, SLC20A1, SLC22A2, SLC22A5, SLC25A29, SLC25A35, SLC25A37, SLC2A3, SLC30A4, SLC35D4, SLC38A1, SLC38A12, SLC38A3, SLC47A1, SLC4A9, SLC51A, SLC5A6, SLC6A5, SLFN12, SLIT2, SMAD1, SMAD9, SMO, SMPDL3A, SMPX, SMYD3, SNN, SNPH, SNX18, SOCS1, SOCS2, SOCS6, SPACA6, SPATA45, SPIB, SPICE1, SPINK2, SPINK5, SRXN1, ST14, ST3GAL5, ST3GAL6, ST6GALNAC5, STAC, STARD4, STAT6, STBD1, SULF2, SULT2B1, SUSD3, SYN3, TAFA1, TAGLN2, TARDBP, TBC1D7, TCAIM, TCF20, TCF7, TCF7L1, TCF7L2, TCN1, TCP11L2, TENT4B, TESC, TFPI, THBS1, THEM4, TIMP1, TLE5, TLE6, TLR1, TLR10, TLR2, TLR7, TMED6, TMEM107, TMEM117, TMEM150C, TMEM170B, TMEM176A, TMEM176B, TMEM268, TMEM38A, TMOD1, TNF, TNFAIP3, TNFRSF12A, TNNT3, TOB1, TOP6BL, TP53TG5, TPM3, TPO, TPTE2, TRAF5, TRAPPC6B, TREM1, TRIM13, TRIM61, TRPM4, TSLP, TSPAN5, TSPO2, TTYH2, TUBA1B, TUBB6, TUBGCP4, TWIST2, UAP1L1, UBE2QL1, UBE3D, UCP2, UGT2A3, UGT2B10, UGT2B7, UGT8, UIMC1, UNC13B, UPP1, USHBP1, UTS2, VDR, VIM, VIP, VNN2, VSIG10, VSX1, WASF1, WDFY4, WDR5B, WEE1, WNT11, WNT4, WSB2, WWC1, XBP1, XPO5, XXYLT1, YBEY, YES1, ZBED4, ZFP36L1, ZFYVE9, ZNF154, ZNF175, ZNF285, ZNF350, ZNF358, ZNF430, ZNF433, ZNF449, ZNF479, ZNF501, ZNF532, ZNF561, ZNF667, ZNF677, ZNF684, ZNF695, ZNF701, ZNF709, ZNF735, ZNF780A, ZNF799, ZNF81, ZNF878, ZSCAN29, ZYX
Column: pone.0141740.s005.xlsx-Sheet1-GeneName
Caption: level with a minimum fold change (FC) >+/- 2 as compared to healthy subjects (**S1 Table**)  List of all candidate genes in asthma; pulmonary aspergillosis; dermatological disease and parasitosis.(XLSX)  Click here for additional data file

Genes (202): ABCA13, ACOT4, ADAM15, ADRA2A, ADRB1, AHI1, AHNAK, AIFM3, AJAP1, AKR1C1, AKR1C3, AKR1C4, AMER2, ANK3, APOO, AQP9, ARG1, ASXL3, ATP8B3, BBS12, BCKDHA, BLM, BTG2, CA8, CAPN2, CCDC146, CCL2, CCL3, CCL3L3, CCL4L1, CCS, CD24, CD33, CD69, CD83, CEACAM6, CEACAM8, CEP15, CFP, CH25H, CHMP4B, CHRM4, CHST2, CKAP4, CLEC4C, CREB3L3, CRIP1, CST7, CXCL8, CYP2J2, DEFA3, DEFA4, DEFB105B, DENND5B, DHCR24, DMD, EGR1, EGR2, EGR3, EIF1AY, ERAP2, FADS2, FAN1, FCAR, FCER1A, FCN1, FFAR3, FLNB, FLT3, FNBP1L, FOLR3, FPR2, FRMD4B, GADD45B, GCC2, GGT5, GIMAP4, GPAT2, GPX6, GSTT1, HAS1, HBB, HBD, HBG1, HLA-DQB1, HLA-DQB2, HLA-DRB4, HLA-DRB5, HMBS, HMOX1, HRK, ICAM4, IER3, IFIT2, IGSF6, IL10RA, IL18RAP, IL1B, IL2RA, IL3RA, ISG20, JADE1, KCNJ2, KDM5D, KIF23, KLF8, KLF9, KRT23, KRTAP19-2, LCN2, LGALS1, LIPA, LPL, LRRN1, LTF, LY96, LYAR, MAB21L2, MAP3K6, MGST3, MINAR1, MMP9, MNX1, MPO, MS4A3, MT1F, NKX3-1, NR4A3, OAZ2, PDK4, PER1, PIK3IP1, PLIN2, PLK3, PMP22, PNMA5, PNMA6A, PRB2, PRELID2, PRKCA, PRSS36, PTER, PTGS2, PTX3, PZP, RASGRP1, RBMY1B, RCOR3, RETN, RGPD1, RHBDF2, RNASE2, RNASE3, ROGDI, ROPN1L, RPH3A, S100A10, S100A12, S100A4, S1PR1, SAG, SAPCD2, SCLT1, SGK1, SLC20A1, SLC35D4, SLC47A1, SMAD1, SOCS1, SOCS2, SRXN1, STAC, STARD4, STAT6, STBD1, SULF2, TCN1, TFPI, THBS1, TLR1, TLR2, TMEM150C, TMEM170B, TMEM176A, TMEM176B, TMEM38A, TNNT3, TOB1, TUBB6, TUBGCP4, TWIST2, UBE2QL1, UGT2A3, UPP1, UTS2, VIM, VNN2, VSIG10, VSX1, WDFY4, WNT11, XBP1
Column: pone.0141740.s006.xlsx-Sheet1-Elements_only_in_Asthma
Caption: parasitosis of genes were specifically modulated in each of the four conditions (S4 Fig; **S2 Table**)  Detailed list of exclusive and shared genes in the Venn Diagram (see S4 Fig).(XLSX)  Click here for additional data file

Paper: PMC4629890
